Paper: PMC4505333
Gene lists read by software from the paper's tables and supplementary files (Rummagene). Names were converted to human gene symbols, whatever the organism studied; row order is not kept.

Column: srep12227-s1.doc-0-siRNA_perturbation_description
Caption: Supplementary Information
Genes (51): AHI1 AR ARHGDIB BAHD1 BMI1 BRAF BRCA1 CBFA2T3 CDH11 CDK4 CKS1B CREB1 CTNNB1 DHX36 DNMT1 ERG EZH2 FAS FOXM1 FSCN1 HOXC6 KDM1A MITF MMP14 MYB NME2 NR2F2 NUDT6 PCGF2 PCSK9 PIP5K1A POLRMT PROM1 PROX1 PTHLH PTK2 QKI RHOBTB2 SMAD3 SNCA SOX2 SOX4 TARDBP TOP1 TP63 UPF1 WTAP XIAP YAP1 YY1 YY2

Column: srep12227-s1.doc-0-siRNA_perturbation_description_1
Caption: Supplementary Information
Genes (53): BCL11A CCND1 CCNT1 CDR2 CDX1 CIITA CXCR4 DSG2 E2F4 EGR3 EPAS1 ESR1 ETS1 EZR FAP FOXF2 FTMT HDAC5 HIF1A IFITM1 IGF2BP1 KAT8 KDM1B KISS1R MAF MCAM MYC NFE2L1 NMNAT1 NRAS NRIP1 PARK7 PAX3 PDK2 PIR POU5F1 PSIP1 PTEN RB1 RBL2 SCYL1 SDHB SMAD2 SRA1 SRF STAU1 SUZ12 TFAP2A TFAP2C TP53 TUT1 WASF3 WT1

Column: srep12227-s1.doc-2-Gene_Name
Caption: Supplementary Information
Genes (94): AHI1 AR ARHGDIB BAHD1 BCL11A BMI1 BRAF BRCA1 CBFA2T3 CDH11 CDK4 CDR2 CDX1 CIITA CKS1B CREB1 CTNNB1 CXCR4 DHX36 DNMT1 DSG2 E2F4 EGR3 ERG ESR1 ETS1 EZH2 FAP FAS FOXF2 FOXM1 FTMT HDAC5 HIF1A HOXC6 IFITM1 IGF2BP1 KAT8 KDM1A KDM1B KISS1R MAF MCAM MITF MMP14 NFE2L1 NME2 NMNAT1 NR2F2 NRAS NRIP1 NUDT6 PARK7 PAX3 PCGF2 PCSK9 PDK2 PIR POLRMT POU5F1 PROM1 PROX1 PSIP1 PTEN PTHLH PTK2 QKI RB1 RBL2 RHOBTB2 SDHB SMAD2 SMAD3 SNCA SOX2 SOX4 SRF STAU1 SUZ12 TARDBP TFAP2A TFAP2C TOP1 TP53 TP63 TUT1 UPF1 WASF3 WT1 WTAP XIAP YAP1 YY1 YY2
